Source: Rummagene, which extracts columns of genes from supplementary tables. Genes are given as human symbols even where the study used another organism, and not in the table's order.

Genes (13): ANLN BIRC5 CD46 CEBPB DEK DNMT3A HMMR IPO7 KIF23 MACC1 MMP7 MYC TEAD4
Column: main.nxml--mRNAs_miRNAs
Caption: particular, miR-214 and miR-1271 showed the highest fold change values at 24 hr PT (**Table 4**)  Expression of miRNAs, mRNAs, and LINC01764 after UCA1 SilencingmiR-135amiR-143miR-214miR-1271ANLNBIRC5BZW2CD46DEKDNMT3AHMMRIPO7KIF2AKIF23LINC01764MACC1MMP7MYCTRIP13

Genes (14): ANLN BIRC5 BZW2 CD46 DEK DNMT3A HMMR IPO7 KIF23 KIF2A MACC1 MMP7 MYC TRIP13
Column: main.nxml--miRNAs_mRNAs

Paper: PMC6023947
